Gene lists read by software from the paper's tables and supplementary files (Rummagene). Names were converted to human gene symbols, whatever the organism studied; row order is not kept.

Genes (24): SLC8A1, CTNNBL1, NPPA, PRKCZ, GJA1, NKX2-5, CTNNBIP1, TGM2, COL21A1, ESR2, NPPB, RARB, COL4A5, FBN2, MYH6, ATP2A2, HSPA1A, CASQ2, MYH7, AFG1L, RTTN, RCAN1, PPARGC1A, DES
Column: mmc2.docx-0-CM
Caption: Supplementary data 2

Genes (20): COL14A1, CCL2, ACE2, TIMP3, COL3A1, GUCY1A2, GJC1, COL12A1, COL1A2, COL18A1, COL6A1, COL15A1, COL27A1, MMP16, CCR2, TGFB1, FBN1, ESR1, FGF2, COL1A1
Column: mmc2.docx-0-CFB
Caption: Supplementary data 2

Genes (14): PTGFRN, MMP23B, TGFBR3, IL6R, TGFBR1, CTNNA1, BACE1, TAB1, MMP2, HACE1, CTNNB1, TGFBR2, MEF2D, TIMP1
Column: mmc2.docx-0-Both
Caption: Supplementary data 2

Genes (23): RARG, AGER, MMP27, DPAGT1, RARA, TGFA, WAS, MMP10, TIMP4, MCOLN1, ACE, PLGLB1, GPER1, AGTR2, FBN3, TGFBR3L, TIMP2, NFKB2, TGFB3, SRF, MMP11, TNN, TGFB1I1
Column: mmc2.docx-0-Other
Caption: Supplementary data 2

Paper: PMC9198323
